Source: Rummagene, which extracts columns of genes from supplementary tables. Genes are given as human symbols even where the study used another organism, and not in the table's order.

Genes (14): CCND1 CHD8 CSF1R EPAS1 FLCN FLT3 IRF2 JAK2 KRAS LRP1B NFE2L2 POT1 STK11 TUBA3C
Column: TCA-11-2018.nxml--Nodule
Caption: the right upper lobe (RUL) of the lung on routine health examination in June 20**1**  Mutational profile of the metachronous primary lung cancersRS2 noduleSTK11JAK2EPAS1KRASIRF2NFE2L2FLT3POT1RS1 noduleLRP1BTUBA3CCSF1RCHD8FLCNCCND1

Paper: PMC7327678
